Paper: PMC8567695
Source: Rummagene, which extracts columns of genes from supplementary tables. Genes are given as human symbols even where the study used another organism, and not in the table's order.

Column: 13075_2021_Article_2661.nxml--T_cell_panel
Caption: spectrum immune cell panel and T cell panel are listed in Tables 1 and **2**  Antibodies and dyes used for the T cell panelMarkerZombie viability dyeCD3CD4CD8CD14CD25CD38CD45CD45RACD127CCR4CCR6CCR7CCR10CXCR3CXCR5HLA-DR
Genes (12): CCR10 CCR4 CCR6 CCR7 CD14 CD38 CD4 CD8A CXCR3 CXCR5 IL7R PTPRC
